Paper: PMC10971616
Gene lists read by software from the paper's tables and supplementary files (Rummagene). Names were converted to human gene symbols, whatever the organism studied; row order is not kept.

Column: jcm-13-01781.nxml-Table_1-Gene
Genes (6): CALM1, CALM3, CASQ2, RYR2, TECRL, TRDN
